Paper: PMC13793181
Source: Rummagene, which extracts columns of genes from supplementary tables. Genes are given as human symbols even where the study used another organism, and not in the table's order.

Column: Table_1.XLSX-ST9c_scGenes-gene
Genes (44): IRF7, MKI67, IFIT3, CCNB2, IFI27, IFIT2, CHKA, CHKB, LPCAT1, SLC10A1, NR0B2, PCYT1A, PCNA, KLB, ABCC3, GPBAR1, OAS1, ISG15, IFI6, GPCPD1, CYP27A1, IFIT1, AURKB, OAS2, MX1, NR1H4, CYP8B1, STAT2, TOP2A, ARNT, CDK1, ABCC2, SLC44A1, AHR, IDO1, CYP1B1, BAAT, CCNB1, SLC51A, FGFR4, PEMT, TDO2, LPCAT2, STAT1

Column: Table_1.XLSX-R19_TargetPanelProvenance-source_or_gene
Genes (55): GCLC, LDHA, SSTR3, CYP3A4, HDAC9, AHR, PTGS2, HDAC8, HMOX1, RELA, CTSD, IL6, TLR9, IGFBP6, JUN, IL1B, RORA, HDAC1, APP, CDK6, G6PD, VEGFA, AKT1, CXCR3, GPBAR1, HTR1A, CXCL8, VDR, PPARG, CYP1A1, ST6GAL1, ADRB2, CYP2D6, HNF4A, HDAC3, GSK3B, HDAC4, PTGER3, CYP1A2, IL2, IDO1, HDAC5, NFE2L2, EGFR, NR1H4, FOS, SSTR1, HDAC7, CASP1, NFKB1, TLR4, HDAC2, RAC1, HDAC11, NOS3
